Source: Rummagene, which extracts columns of genes from supplementary tables. Genes are given as human symbols even where the study used another organism, and not in the table's order.

Genes (1367): AACS, AARSD1, ABCA7, ABCG2, ABHD10, ABHD12, ABHD2, ABHD4, ABI3, ABTB1, ABTB2, ACADM, ACAT2, ACE, ACO1, ACOT7, ACOX2, ACSL1, ACSL3, ACSS2, ACTB, ACTG1, ACTL6A, ACTN4, ACTR3, ADA, ADA2, ADAM8, ADAMTS14, ADAP1, ADCY6, ADGRE2, ADGRG1, ADGRG3, ADGRG5, ADGRL1, ADIPOR2, ADSL, AFDN, AFF3, AGAP1, AGPAT1, AGPAT5, AGTRAP, AHR, AIF1, AIFM1, AK2, AKAP6, AKR1A1, ALAS1, ALDH18A1, ALDH1A1, ALG8, ALKBH7, ALS2, ALYREF, AMFR, ANGPT1, ANGPT2, ANLN, ANO10, ANP32E, ANPEP, ANXA1, ANXA2, ANXA3, ANXA4, APBA3, APBB1IP, APLF, APLP2, APMAP, APOBEC3C, APOC1, APOL4, APOLTP, APPL2, ARHGAP31, ARHGDIB, ARHGEF39, ARID5A, ARL11, ARL2BP, ARL5A, ARL6IP5, ARL8A, ARMC7, ARMCX3, ARMH1, ARPC1A, ARPC4, ARRB1, ARRDC2, ASAH1, ATAD3A, ATIC, ATOSA, ATP10A, ATP1B1, ATP23, ATP2A3, ATP2B4, ATP5F1B, ATP5MC1, ATP6AP1, ATP6V0A1, ATP6V0B, ATP6V0E1, ATP6V1B2, ATP6V1D, ATP6V1E1, ATP6V1G1, AURKA, B3GNT5, B4GALT5, BATF3, BBC3, BBS12, BCAT1, BCCIP, BCL11A, BCL2A1, BCL2L11, BHLHE40, BIN1, BIN2, BIRC2, BIRC5, BLOC1S3, BMF, BORA, BRCA1, BRI3, BRIP1, BSDC1, BTBD3, BTG1, BTG2, BTN1A1, BTN3A3, BUB1B, C11orf24, C12orf76, C19orf12, C21orf58, C2orf76, C3orf62, CALCOCO1, CALCRL, CALR, CAMK2G, CAMLG, CAMTA2, CAPZB, CASK, CASP2, CAT, CAVIN2, CCDC146, CCDC169, CCDC174, CCDC28A, CCDC86, CCL5, CCNA2, CCNDBP1, CCNF, CCNG1, CCR7, CCRL2, CCT5, CCT7, CCZ1B, CD101, CD151, CD22, CD276, CD320, CD33, CD34, CD3E, CD40, CD44, CD46, CD55, CD6, CD63, CD69, CD80, CD84, CD9, CD93, CDA, CDAN1, CDC20, CDC25A, CDC42BPB, CDCA2, CDCA3, CDCA5, CDCA7L, CDCA8, CDH5, CDK6, CDKN1A, CEACAM21, CEBPA, CEL, CELF1, CENPA, CENPM, CENPS, CEP41, CEP55, CERCAM, CERT1, CFAP20DC, CFAP298-TCP10L, CFL1, CFLAR, CHAF1A, CHCHD10, CHID1, CHMP5, CHRNA5, CHST11, CIDEB, CIITA, CISH, CITED2, CKLF, CLCN6, CLCN7, CLDND1, CLEC2B, CLEC7A, CLIC4, CLK1, CLK4, CLTA, CMBL, CMPK2, CMTM3, CNKSR3, CNN2, CNST, CNTNAP2, CNTRL, COA8, COL6A1, COMMD5, COPS6, COPS7B, CORO1B, CORO1C, COTL1, COX11, COX15, COX20, COX8A, CPA3, CPLANE1, CPOX, CPSF2, CRACR2B, CREB3, CREG1, CRISP3, CRYL1, CS, CSE1L, CSF2RA, CSGALNACT2, CSRP1, CSTB, CTCF, CTNNBIP1, CTNND1, CTNS, CTPS1, CTSA, CTSC, CTSD, CTSF, CTSW, CTTN, CTTNBP2, CXCL1, CXCL8, CYBRD1, CYC1, CYP1A1, CYP51A1, CYTH1, CYTH2, CYTL1, DAB2, DAD1, DAZAP1, DBI, DBNDD1, DCUN1D3, DDIT3, DDX19B, DDX46, DENND2D, DENND5A, DEPDC1B, DEPTOR, DERA, DGKQ, DGKZ, DGLUCY, DHCR24, DHCR7, DHFR, DHRS2, DHX33, DIAPH2, DKC1, DLX6, DNA2, DNAJA3, DNAJB2, DNAJB9, DNAJC11, DNAJC2, DNM1, DNMT3B, DOCK2, DOCK6, DOK1, DOK2, DPEP2, DPP3, DSC2, DSCC1, DUSP11, DUSP22, DUSP28, DUSP3, DUSP5, DUSP7, DYNC1I2, DYRK1A, E2F2, EAF2, EARS2, EBI3, EBP, ECSCR, EED, EEF1E1, EEIG1, EFTUD2, EGLN3, EHMT1, EIF1, EIF3B, EIF3I, EIF4EBP1, EIF4G2, EIF5A, ELAC2, ELOVL1, ELOVL6, EMC3, EME1, EMID1, EML4, EMP1, ENC1, ENDOV, ENOPH1, EOLA1, EPHA1, ERG28, ERGIC3, ERLIN1, ERLN, ETV6, EVA1B, EXOC3, EXOSC2, F2R, FAABTP, FABP5, FADS1, FADS2, FAH, FAHD2B, FAM20C, FAM216A, FAM241B, FAM50A, FAM78A, FAM89B, FANCD2, FANCI, FAR2, FARSA, FAT3, FBRSL1, FBXO6, FCGR2A, FCGR2B, FCHSD2, FCMR, FDFT1, FDPS, FGF11, FGFBP2, FKBP11, FKBP4, FKBP5, FKBP7, FLCN, FLI1, FLNB, FLNC, FMN1, FMNL3, FOXM1, FOXP1, FPGT, FSCN1, FSD1L, FTH1, FTL, FUCA1, FURIN, FUT8, FYB1, FZD7, GAB3, GABARAPL1, GABARAPL2, GABPB1, GAD1, GALNT2, GALNT6, GAMT, GANAB, GAPT, GARS1, GAS7, GATA2, GBP2, GCDH, GCNT1, GCNT4, GCSAML, GEMIN4, GEN1, GFI1B, GGA3, GINS1, GINS4, GJA1, GLCCI1, GLIPR1, GLMP, GMDS, GNA12, GNA15, GNAQ, GNB1, GNG10, GNG11, GNS, GOLGA6L4, GOLGA8N, GOT2, GPAM, GPAT3, GPR174, GPR183, GPR82, GPRC5C, GPX4, GRAP2, GRINA, GSTO1, GTF2A1, GTF2H2C, GTF2I, GTF3A, GTF3C5, GTPBP4, GTSF1, GYPC, H1-0, H2AC6, H2AX, H2AZ1, H2BC12, H3C6, HACD4, HAGH, HARBI1, HBEGF, HBP1, HCK, HDAC2, HDAC5, HDAC7, HDAC9, HECTD1, HELLS, HEPH, HES6, HEXA, HEXB, HHEX, HILPDA, HINT3, HIRIP3, HK2, HMGA1, HMGB1, HMGCR, HMGCS1, HMOX1, HNRNPA3, HNRNPD, HNRNPDL, HNRNPF, HNRNPH1, HNRNPH3, HNRNPL, HNRNPR, HOXA7, HOXB6, HPDL, HPGD, HPRT1, HS1BP3, HSD17B14, HSH2D, HSPA9, HSPB1, HSPD1, HVCN1, IARS1, ICAM3, ICAM4, ID2, ID3, IDH1, IDH2, IDI1, IER2, IFI44, IFRD1, IFT22, IFT43, IGBP1, IGF2R, IGFBP7, IGIP, IGLL1, IHH, IKBKE, IKZF1, IKZF2, IL17RE, IL18, IL18BP, IL1RAP, IL21R, IL32, IL9R, ILF2, ILF3, IMMT, ING5, INPP5F, INPPL1, INSIG1, INTS15, IPO11, IPO4, IPO9, IRAG2, IRF1, IRF2BPL, IRF5, ITGA4, ITM2A, ITM2B, ITM2C, IZUMO4, JADE1, JAM3, JMJD6, JMJD8, JOSD2, JPT1, JUNB, JUND, JUP, KAT5, KBTBD2, KCNMA1, KCNQ2, KCTD12, KCTD7, KDM1A, KHDRBS1, KIAA0513, KIAA1671, KIF11, KIF14, KIF20A, KIF21B, KIF26A, KIF2C, KIFAP3, KIFC1, KIFC3, KITLG, KLF6, KLF9, KLHDC2, KLHL24, KLLN, KLRG1, KPNA2, KPNB1, KRCC1, KRT7, KSR1, LACC1, LACTB, LAMP1, LAS1L, LATS2, LBR, LCAT, LCMT1, LDAF1, LDLR, LDLRAP1, LGALS9, LGALS9B, LGR5, LHFPL2, LIG1, LIMA1, LIMD2, LIMS1, LIPA, LITAF, LMBRD1, LMNA, LMNB1, LMO2, LMO4, LOXL3, LPAR6, LPCAT1, LPCAT2, LPXN, LRP10, LRRC41, LRRC57, LRRC59, LRRC8D, LSS, LTB4R2, LYRM1, LYSET, LZTS3, M6PR, MACROD1, MACROH2A1, MAF1, MAFF, MAGED2, MANBA, MAP1LC3B, MAP7, MAPKBP1, MAPRE2, MARCKS, MARCKSL1, MB, MCCC2, MCM10, MCM3, MCM5, MCM7, MCMBP, MCTS1, MDFI, MDFIC, MEGF6, MEST, METTL26, METTL4, METTL9, MEX3A, MEX3B, MFN2, MFNG, MFSD6, MGRN1, MGST3, MICAL2, MIER2, MIF, MIIP, MLEC, MLLT11, MMAB, MME, MMP14, MMP2, MN1, MOCS2, MPDU1, MPST, MPZL2, MROH1, MRPL12, MRPL34, MRPL37, MRPL42, MRPS34, MRPS7, MSI2, MSMO1, MSX1, MT1X, MT2A, MTAP, MTHFD1, MTSS1, MTSS2, MTUS2, MTX2, MUC1, MVD, MVK, MXD4, MXRA7, MYB, MYBL2, MYCBP, MYCN, MYL12A, MYL12B, MYL5, MYO18A, N4BP2L1, NAGK, NAP1L1, NASP, NAT10, NATD1, NCAM1, NCAPH, NCF1, NCF4, NCOA7, NDC1, NDC80, NDE1, NDRG1, NDUFS3, NDUFS6, NECAP2, NECTIN2, NET1, NEU3, NFATC1, NFE2L3, NFIC, NFIL3, NFKB2, NHP2, NIBAN1, NINJ2, NKAIN2, NLGN2, NLRC3, NLRP1, NME1, NME4, NOL3, NOL4L, NOLC1, NONO, NOP53, NPC1, NPC2, NPR2, NQO1, NR5A2, NRARP, NRBP1, NREP, NRGN, NSDHL, NSMCE2, NT5DC2, NTS, NUCB2, NUCKS1, NUDC, NUDT16, NUDT3, NUP155, NUP188, NUP210, NUP62, NUSAP1, NUTF2, NYNRIN, OARD1, OAS1, OCEL1, OCIAD2, ODC1, OLIG1, OPN3, ORAI1, ORAI3, ORC2, OSBPL1A, P4HTM, PABIR2, PADI4, PAG1, PAICS, PAQR8, PARP1, PCBP1, PCCA, PCNX2, PCYOX1, PCYT2, PDCD11, PDCD4, PDE7A, PDGFA, PDIA3, PDIA4, PFAS, PFN1, PGAM1, PGAM5, PGRMC2, PHACTR4, PHAF1, PHETA1, PHF23, PHGDH, PHLDA2, PIEZO1, PIK3CD, PIK3CG, PIM2, PIM3, PINK1, PIP4K2C, PIR, PISD, PKIB, PLA2G15, PLAC8, PLCB4, PLCG2, PLCH1, PLCXD1, PLD2, PLEK, PLEKHF1, PLK1, PLK2, PLK4, PLP2, PLXNA1, PMF1, PMM1, PMM2, PMPCA, PNMA1, PNPLA8, POGLUT2, POLA2, POLB, POLD4, POLE3, POM121, POR, PPAT, PPFIA1, PPIH, PPM1G, PPP1R15A, PPP1R16B, PPP1R21, PRDX1, PRDX3, PRDX4, PREX2, PRIM1, PRKAG1, PRKCB, PRKCQ, PRMT1, PRMT3, PRPF19, PRPS1, PRPS2, PRR11, PRR13, PRTFDC1, PSAP, PSMA6, PSMB9, PSME3, PSPC1, PSTPIP1, PTBP1, PTH2R, PTMA, PTP4A3, PTPMT1, PTPN12, PTPN6, PTPRC, PUDP, PXN, PYCR2, PYGL, PYGM, QTRT2, RAB10, RAB13, RAB1B, RAB40B, RAB4B, RAB5B, RAB6A, RAB8A, RABAC1, RABIF, RAC2, RAD18, RAD51, RAG2, RALA, RAMP1, RANBP1, RANBP17, RANGAP1, RAP1B, RAP1GAP2, RARG, RASA3, RASGEF1B, RASGRP2, RASGRP3, RASSF2, RBM14, RBPMS, RCAN1, RCBTB2, RCC1, RCC2, RCSD1, RELB, RETSAT, RFC2, RFC3, RFTN1, RFWD3, RGL4, RGS1, RGS10, RGS18, RHEBL1, RHOC, RIPOR2, RMC1, RNASEH2B, RNASEH2C, RNASEK, RNF125, RNF14, RNF144A, RNF145, RNF149, RNF168, RNF185, RNF19B, RNF220, RPA2, RPIA, RPL12, RPL13, RPLP0, RPN2, RPS6KA5, RPTOR, RRAGC, RRAS, RRM1, RRM2, RRP1B, RRP7A, RSRP1, RTN2, RUNX1, RUVBL1, RUVBL2, RXFP1, S100A1, S100A11, S100A9, S100Z, SAE1, SAMD11, SAMSN1, SAPCD2, SAR1A, SARAF, SASH3, SASS6, SAT1, SAT2, SATB1, SAV1, SAXO6, SCD, SCG5, SCNN1A, SDCBP, SDHAF3, SEC22C, SELENOH, SELENOI, SELENOS, SELENOW, SELL, SEMA3C, SEMA3D, SEMA4D, SEMA6B, SEMA7A, SEPHS1, SEPHS2, SEPTIN5, SEPTIN6, SERPINB1, SERPINB6, SERTAD1, SETMAR, SF3A3, SF3B6, SFXN1, SFXN2, SFXN3, SGPL1, SH3BP5, SH3KBP1, SH3RF3, SH3TC1, SH3TC2, SIGLEC6, SIGMAR1, SIL1, SIRT2, SKA1, SKA2, SKA3, SKIL, SKP2, SLA, SLA2, SLC15A4, SLC16A13, SLC17A5, SLC19A1, SLC25A1, SLC25A10, SLC25A15, SLC25A19, SLC25A23, SLC25A30, SLC25A32, SLC29A1, SLC2A1, SLC35D2, SLC35F2, SLC35G1, SLC35G2, SLC38A5, SLC38A7, SLC39A11, SLC44A2, SLC4A7, SLC61A1, SLC66A1, SLC66A3, SLC71A1, SLC7A5, SLC8B1, SLFN12L, SLU7, SMAD6, SMAD7, SMARCA4, SMARCA5, SMARCC1, SMCO4, SMIM12, SMIM24, SMIM26, SMIM29, SMIM30, SMPD1, SMS, SNAI3, SNAPC2, SNCA, SNED1, SNN, SNRNP25, SNTB1, SNU13, SNX15, SNX21, SOCS1, SOCS2, SOCS3, SORD, SORT1, SOS1, SOX18, SOX4, SPAG5, SPC24, SPDL1, SPG21, SPINK2, SPN, SPNS3, SPRED2, SPRY2, SPSB1, SQLE, SQSTM1, SRBD1, SREBF2, SRM, SRP9, SRPK1, SSBP3, SSRP1, ST3GAL1, ST8SIA4, STAP1, STARD10, STARD3, STARD4, STARD9, STAT5A, STAT5B, STBD1, STING1, STK10, STK17A, STK40, STN1, STOM, STRBP, STX5, SUCNR1, SULT1A4, SULT1B1, SUPT4H1, SUSD3, SVOPL, SWAP70, SWI5, SYK, SYPL1, TACC3, TAF7, TAF9, TAGLN2, TALDO1, TANK, TAOK3, TATDN1, TAX1BP1, TBC1D17, TBC1D2B, TBC1D8, TBCD, TBL1X, TCEAL9, TCN2, TCP11L2, TCTN1, TENT5A, TESMIN, TEX30, TFB1M, TFDP1, TFDP2, TFEC, TFRC, TGFBR2, THEMIS2, TIGAR, TIMCC, TIMELESS, TIPARP, TM7SF2, TMA16, TMBIM1, TMEFF2, TMEM109, TMEM115, TMEM120A, TMEM164, TMEM191C, TMEM243, TMEM273, TMEM43, TMEM69, TMEM9B, TMPO, TNFAIP8, TNFRSF19, TNFRSF1A, TNFRSF4, TNFSF12, TNFSF13, TNFSF4, TNPO2, TNRC18, TOMM20, TOMM34, TOMM40, TOP1, TOP2A, TPGS1, TPGS2, TPM1, TPM3, TPM4, TPP1, TPRA1, TPRG1L, TPST2, TPT1, TPX2, TRAF3IP3, TRAP1, TRIB1, TRIM14, TRIM24, TRIM28, TRIP10, TRIP13, TROAP, TSC22D3, TSPAN17, TSR1, TST, TTC28, TTYH3, TUBA1A, TUBA1B, TUBA4A, TUBB, TUBB3, TXNDC17, TXNDC5, TYMS, TYRO3, TZMP1, UBA1, UBALD2, UBE2A, UBE2F, UBE2G1, UBE2L3, UBXN1, UHRF1, UMAD1, UNC50, UNC5B, UPF2, UQCC5, USF2, USP21, USP22, USP53, VAMP3, VAMP8, VANGL1, VARS1, VASH1, VAT1, VAV3, VMA21, VNN1, VNN2, VPS37B, VTI1B, VWA5A, VWF, WASHC2A, WASHC2C, WBP1L, WBP2, WDR1, WDR4, WDR45, WDR77, WHR1, WIPI1, WWC3, XKR4, XPO5, XRCC5, XRCC6, YARS1, YBX3, YDJC, YIF1A, YIPF5, YPEL3, YPEL5, YWHAQ, ZDHHC7, ZFP28, ZFP36L1, ZFYVE1, ZFYVE21, ZMYND8, ZNF107, ZNF165, ZNF32, ZNF322, ZNF385A, ZNF43, ZNF433, ZNF527, ZNF544, ZNF587B, ZNF714, ZNF726, ZNF768, ZNF93, ZNRF1, ZSCAN21, ZSWIM7, ZWINT, ZYX
Column: BNEO_NEO-2026-001080R1-mmc2.xlsx-HNT34_GGTI298vs_VEH-ensembl_gene_id

Genes (1396): AACS, AARSD1, ABCA7, ABCG2, ABHD10, ABHD12, ABHD2, ABHD4, ABI3, ABTB1, ABTB2, ACADM, ACAT2, ACE, ACO1, ACOT7, ACOX2, ACSL1, ACSL3, ACSS2, ACTB, ACTG1, ACTL6A, ACTN4, ACTR3, ADA, ADA2, ADAM8, ADAMTS14, ADAP1, ADCY6, ADGRE2, ADGRG1, ADGRG3, ADGRG5, ADGRL1, ADIPOR2, ADSL, AFDN, AFF3, AGAP1, AGPAT1, AGPAT5, AGTRAP, AHR, AIF1, AIFM1, AK2, AKAP6, AKR1A1, ALAS1, ALDH18A1, ALDH1A1, ALG8, ALKBH7, ALS2, ALYREF, AMFR, ANGPT1, ANGPT2, ANLN, ANO10, ANP32E, ANPEP, ANXA1, ANXA2, ANXA3, ANXA4, APBA3, APBB1IP, APLF, APLP2, APMAP, APOBEC3C, APOC1, APOL4, APPL2, ARHGAP11A, ARHGAP31, ARHGDIB, ARHGEF39, ARID5A, ARL11, ARL2BP, ARL5A, ARL6IP5, ARL8A, ARMC7, ARMCX3, ARMH1, ARPC1A, ARPC4, ARRB1, ARRDC2, ASAH1, ATAD3A, ATIC, ATOSA, ATP10A, ATP1B1, ATP23, ATP2A3, ATP2B4, ATP5F1B, ATP5MC1, ATP6AP1, ATP6V0A1, ATP6V0B, ATP6V0E1, ATP6V1B2, ATP6V1D, ATP6V1E1, ATP6V1G1, AURKA, B3GNT5, B4GALT5, BATF3, BBC3, BBS12, BCAT1, BCCIP, BCL11A, BCL2A1, BCL2L11, BHLHE40, BIN1, BIN2, BIRC2, BIRC5, BLOC1S3, BMF, BORA, BRCA1, BRI3, BRIP1, BSDC1, BTBD3, BTG1, BTG2, BTN1A1, BTN3A3, BUB1B, C11orf24, C12orf76, C19orf12, C21orf58, C2orf76, C3orf62, CALCOCO1, CALCRL, CALR, CAMK2G, CAMLG, CAMTA2, CANX, CAPZB, CASK, CASP2, CAT, CAVIN2, CCDC146, CCDC169, CCDC174, CCDC28A, CCDC86, CCL5, CCNA2, CCNDBP1, CCNF, CCNG1, CCR7, CCRL2, CCT5, CCT7, CCZ1B, CD101, CD151, CD22, CD276, CD320, CD33, CD34, CD3E, CD40, CD44, CD46, CD55, CD6, CD63, CD69, CD80, CD84, CD9, CD93, CDA, CDAN1, CDC20, CDC25A, CDC42BPB, CDCA2, CDCA3, CDCA5, CDCA7L, CDCA8, CDH5, CDK6, CDKN1A, CEACAM21, CEBPA, CEL, CELF1, CENPA, CENPM, CENPS, CEP41, CEP55, CERCAM, CERT1, CFAP20DC, CFAP298-TCP10L, CFL1, CFLAR, CHAF1A, CHCHD10, CHID1, CHMP5, CHRNA5, CHST11, CIDEB, CIITA, CISH, CITED2, CKLF, CLCN6, CLCN7, CLDND1, CLEC2B, CLEC7A, CLIC4, CLK1, CLK4, CLTA, CMBL, CMPK2, CMTM3, CNKSR3, CNN2, CNST, CNTNAP2, CNTRL, COA8, COL6A1, COMMD5, COPS6, COPS7B, CORO1B, CORO1C, COTL1, COX11, COX15, COX20, COX8A, CPA3, CPLANE1, CPOX, CPSF2, CRACR2B, CREB3, CREG1, CRISP3, CRYL1, CS, CSE1L, CSF2RA, CSGALNACT2, CSRP1, CSTB, CTCF, CTNNBIP1, CTNND1, CTNS, CTPS1, CTSA, CTSC, CTSD, CTSF, CTSW, CTTN, CTTNBP2, CXCL1, CXCL8, CYBRD1, CYC1, CYP1A1, CYP51A1, CYTH1, CYTH2, CYTL1, DAB2, DAD1, DAZAP1, DBI, DBNDD1, DCUN1D3, DDIT3, DDX19B, DDX46, DDX52, DENND2D, DENND5A, DEPDC1B, DEPTOR, DERA, DGKQ, DGKZ, DGLUCY, DHCR24, DHCR7, DHFR, DHRS2, DHX33, DIAPH2, DKC1, DLX6, DNA2, DNAJA3, DNAJB2, DNAJB9, DNAJC11, DNAJC2, DNM1, DNMT3B, DOCK2, DOCK6, DOK1, DOK2, DPEP2, DPP3, DSC2, DSCC1, DUSP11, DUSP22, DUSP28, DUSP3, DUSP5, DUSP7, DYNC1I2, DYRK1A, E2F2, EAF2, EARS2, EBI3, EBP, ECSCR, EED, EEF1E1, EEIG1, EFTUD2, EGLN3, EHMT1, EIF1, EIF3B, EIF3I, EIF4EBP1, EIF4G2, EIF5A, ELAC2, ELOVL1, ELOVL6, EMC3, EME1, EMID1, EML4, EMP1, ENC1, ENDOV, ENOPH1, EOLA1, EPHA1, ERG28, ERGIC3, ERLIN1, ERLN, ETV6, EVA1B, EXOC3, EXOSC2, F2R, FAABTP, FABP5, FADS1, FADS2, FAH, FAHD2B, FAM20C, FAM216A, FAM241B, FAM50A, FAM78A, FAM89B, FANCD2, FANCI, FAR2, FARSA, FAT3, FBRSL1, FBXO6, FCGR2A, FCGR2B, FCHSD2, FCMR, FDFT1, FDPS, FGF11, FGFBP2, FKBP11, FKBP4, FKBP5, FKBP7, FLCN, FLI1, FLNB, FLNC, FMN1, FMNL3, FOXM1, FOXP1, FPGT, FSCN1, FSD1L, FTH1, FTL, FUCA1, FURIN, FUT8, FYB1, FZD7, GAB3, GABARAPL1, GABARAPL2, GABPB1, GAD1, GALNT2, GALNT6, GAMT, GANAB, GAPT, GARS1, GAS7, GATA2, GBP2, GCDH, GCNT1, GCNT4, GCSAML, GEMIN4, GEN1, GFI1B, GGA3, GINS1, GINS4, GJA1, GLCCI1, GLIPR1, GLMP, GMDS, GNA12, GNA15, GNAQ, GNB1, GNG10, GNG11, GNS, GOLGA6L4, GOLGA8N, GOT2, GPAM, GPAT3, GPR174, GPR183, GPR82, GPRC5C, GPSM3, GPX4, GRAP2, GRINA, GSTO1, GTF2A1, GTF2H2C, GTF2I, GTF3A, GTF3C5, GTPBP4, GTSF1, GYPC, H1-0, H2AC6, H2AX, H2AZ1, H2BC12, H3C6, HACD4, HAGH, HARBI1, HBEGF, HBP1, HCK, HDAC2, HDAC5, HDAC7, HDAC9, HECTD1, HELLS, HEPH, HES6, HEXA, HEXB, HHEX, HILPDA, HINT3, HIRIP3, HK2, HLA-A, HLA-DMA, HLA-DRA, HLA-DRB1, HLA-E, HMGA1, HMGB1, HMGCR, HMGCS1, HMOX1, HNRNPA3, HNRNPD, HNRNPDL, HNRNPF, HNRNPH1, HNRNPH3, HNRNPL, HNRNPR, HOXA7, HOXB6, HPDL, HPGD, HPRT1, HS1BP3, HSD17B14, HSH2D, HSPA1A, HSPA9, HSPB1, HSPD1, HVCN1, IARS1, ICAM3, ICAM4, ID2, ID3, IDH1, IDH2, IDI1, IER2, IFI44, IFRD1, IFT22, IFT43, IGBP1, IGF2R, IGFBP7, IGIP, IGLL1, IHH, IKBKE, IKZF1, IKZF2, IL17RE, IL18, IL18BP, IL1RAP, IL21R, IL32, IL9R, ILF2, ILF3, IMMT, ING5, INPP5F, INPPL1, INSIG1, INTS15, INTS3, IPO11, IPO4, IPO9, IRAG2, IRF1, IRF2BPL, IRF5, ITGA4, ITM2A, ITM2B, ITM2C, IZUMO4, JADE1, JAM3, JMJD6, JMJD8, JOSD2, JPT1, JUNB, JUND, JUP, KAT5, KBTBD2, KCNMA1, KCNQ2, KCTD12, KCTD7, KDM1A, KHDRBS1, KIAA0513, KIAA1671, KIF11, KIF14, KIF20A, KIF21B, KIF26A, KIF2C, KIFAP3, KIFC1, KIFC3, KITLG, KLF6, KLF9, KLHDC2, KLHL24, KLLN, KLRG1, KPNA2, KPNB1, KRCC1, KRT7, KSR1, LACC1, LACTB, LAIR1, LAMP1, LAS1L, LATS2, LBR, LCAT, LCMT1, LDAF1, LDLR, LDLRAP1, LGALS9, LGALS9B, LGR5, LHFPL2, LIG1, LIMA1, LIMD2, LIMS1, LIPA, LITAF, LMBRD1, LMNA, LMNB1, LMO2, LMO4, LONRF1, LOXL3, LPAR6, LPCAT1, LPCAT2, LPXN, LRP10, LRRC41, LRRC57, LRRC59, LRRC8D, LSS, LTB, LTB4R2, LYRM1, LYSET, LZTS3, M6PR, MACROD1, MACROH2A1, MAF1, MAFF, MAGED2, MANBA, MAP1LC3B, MAP7, MAPKBP1, MAPRE2, MARCKS, MARCKSL1, MATR3, MB, MCCC2, MCM10, MCM3, MCM5, MCM7, MCMBP, MCTS1, MDFI, MDFIC, MEGF6, MEST, METTL26, METTL4, METTL9, MEX3A, MEX3B, MFN2, MFNG, MFSD6, MGRN1, MGST3, MICAL2, MIER2, MIF, MIIP, MLEC, MLLT11, MMAB, MME, MMP14, MMP2, MN1, MOCS2, MPDU1, MPST, MPZL2, MROH1, MRPL12, MRPL34, MRPL37, MRPL42, MRPS34, MRPS7, MSI2, MSMO1, MSX1, MT1X, MT2A, MTAP, MTHFD1, MTSS1, MTSS2, MTUS2, MTX2, MUC1, MVD, MVK, MXD4, MXRA7, MYB, MYBL2, MYCBP, MYCN, MYL12A, MYL12B, MYL5, MYO18A, N4BP2L1, NAGK, NAP1L1, NASP, NAT10, NATD1, NCAM1, NCAPH, NCF1, NCF4, NCOA7, NDC1, NDC80, NDE1, NDRG1, NDUFS3, NDUFS6, NECAP2, NECTIN2, NET1, NEU1, NEU3, NFATC1, NFE2L3, NFIC, NFIL3, NFKB2, NHP2, NIBAN1, NINJ2, NKAIN2, NLGN2, NLRC3, NLRP1, NLRP2, NME1, NME4, NOL3, NOL4L, NOLC1, NONO, NOP53, NPC1, NPC2, NPR2, NQO1, NR5A2, NRARP, NRBP1, NREP, NRGN, NRM, NSDHL, NSMCE2, NSMCE3, NT5DC2, NTS, NUCB2, NUCKS1, NUDC, NUDT16, NUDT3, NUP155, NUP188, NUP210, NUP62, NUSAP1, NUTF2, NYNRIN, OARD1, OAS1, OCEL1, OCIAD2, ODC1, OLIG1, OPN3, ORAI1, ORAI3, ORC2, OSBPL1A, P4HTM, PABIR2, PADI4, PAG1, PAICS, PAQR8, PARP1, PAXBP1, PCBP1, PCCA, PCNX2, PCYOX1, PCYT2, PDCD11, PDCD4, PDE7A, PDGFA, PDIA3, PDIA4, PFAS, PFN1, PGAM1, PGAM5, PGRMC2, PHACTR4, PHAF1, PHETA1, PHF23, PHGDH, PHLDA2, PIEZO1, PIK3CD, PIK3CG, PIM2, PIM3, PINK1, PIP4K2C, PIR, PISD, PKIB, PLA2G15, PLAC8, PLCB4, PLCG2, PLCH1, PLCXD1, PLD2, PLEK, PLEKHF1, PLK1, PLK2, PLK4, PLP2, PLXNA1, PMF1, PMM1, PMM2, PMPCA, PNMA1, PNPLA8, POC1B, POGLUT2, POLA2, POLB, POLD4, POLE3, POM121, POR, PPAT, PPFIA1, PPIH, PPM1G, PPP1R15A, PPP1R16B, PPP1R21, PRDX1, PRDX3, PRDX4, PREX2, PRIM1, PRKAG1, PRKCB, PRKCQ, PRMT1, PRMT3, PRPF19, PRPS1, PRPS2, PRR11, PRR13, PRR3, PRTFDC1, PRXL2B, PSAP, PSMA6, PSMB9, PSME3, PSPC1, PSTPIP1, PTBP1, PTEN, PTH2R, PTMA, PTP4A3, PTPMT1, PTPN12, PTPN6, PTPRC, PUDP, PXN, PYCR2, PYGL, PYGM, QTRT2, RAB10, RAB13, RAB1B, RAB40B, RAB4B, RAB5B, RAB6A, RAB8A, RABAC1, RABIF, RAC2, RAD18, RAD51, RAG2, RALA, RAMP1, RANBP1, RANBP17, RANGAP1, RAP1B, RAP1GAP2, RARG, RASA3, RASGEF1B, RASGRP2, RASGRP3, RASSF2, RBM14, RBPMS, RCAN1, RCBTB2, RCC1, RCC2, RCSD1, RELB, RETSAT, RFC2, RFC3, RFTN1, RFWD3, RGL4, RGS1, RGS10, RGS18, RHEBL1, RHOC, RIPOR2, RMC1, RNASEH2B, RNASEH2C, RNASEK, RNF125, RNF14, RNF144A, RNF145, RNF149, RNF168, RNF185, RNF19B, RNF220, RPA2, RPIA, RPL12, RPL13, RPLP0, RPN2, RPS6KA5, RPTOR, RRAGC, RRAS, RRM1, RRM2, RRP1B, RRP7A, RSRP1, RTN2, RUNX1, RUVBL1, RUVBL2, RXFP1, S100A1, S100A11, S100A9, S100Z, SAE1, SAMD11, SAMSN1, SAPCD2, SAR1A, SARAF, SASH3, SASS6, SAT1, SAT2, SATB1, SAV1, SAXO6, SCD, SCG5, SCNN1A, SDCBP, SDHAF3, SEC22C, SELENOH, SELENOI, SELENOS, SELENOW, SELL, SEMA3C, SEMA3D, SEMA4D, SEMA6B, SEMA7A, SEPHS1, SEPHS2, SEPTIN5, SEPTIN6, SERPINB1, SERPINB6, SERTAD1, SETMAR, SF3A3, SF3B6, SFXN1, SFXN2, SFXN3, SGPL1, SH3BP5, SH3KBP1, SH3RF3, SH3TC1, SH3TC2, SIGLEC6, SIGMAR1, SIL1, SIRT2, SKA1, SKA2, SKA3, SKIL, SKP2, SLA, SLA2, SLC15A4, SLC16A13, SLC17A5, SLC19A1, SLC25A1, SLC25A10, SLC25A15, SLC25A19, SLC25A23, SLC25A30, SLC25A32, SLC29A1, SLC2A1, SLC35D2, SLC35F2, SLC35G1, SLC35G2, SLC38A5, SLC38A7, SLC39A11, SLC43A2, SLC44A2, SLC4A7, SLC61A1, SLC66A1, SLC66A3, SLC71A1, SLC7A5, SLC8B1, SLFN12L, SLU7, SMAD6, SMAD7, SMARCA4, SMARCA5, SMARCC1, SMCO4, SMIM12, SMIM24, SMIM26, SMIM29, SMIM30, SMPD1, SMS, SNAI3, SNAPC2, SNCA, SNED1, SNN, SNRNP25, SNTB1, SNU13, SNX15, SNX21, SOCS1, SOCS2, SOCS3, SORD, SORT1, SOS1, SOX18, SOX4, SPAG5, SPC24, SPDL1, SPG21, SPINK2, SPN, SPNS3, SPRED2, SPRY2, SPSB1, SQLE, SQSTM1, SRBD1, SREBF2, SRM, SRP9, SRPK1, SSBP3, SSRP1, ST3GAL1, ST8SIA4, STAP1, STARD10, STARD3, STARD4, STARD9, STAT5A, STAT5B, STBD1, STING1, STK10, STK17A, STK40, STN1, STOM, STRBP, STX5, SUCNR1, SULT1A4, SULT1B1, SUPT4H1, SUSD3, SVOPL, SWAP70, SWI5, SYK, SYPL1, TACC3, TAF7, TAF9, TAGLN2, TALDO1, TANK, TAOK3, TAP1, TATDN1, TAX1BP1, TBC1D17, TBC1D2B, TBC1D8, TBCD, TBL1X, TCEAL9, TCN2, TCP11L2, TCTN1, TENT5A, TESMIN, TEX30, TFB1M, TFDP1, TFDP2, TFEC, TFRC, TGFBR2, THEMIS2, TIGAR, TIMCC, TIMELESS, TIPARP, TM7SF2, TMA16, TMBIM1, TMEFF2, TMEM109, TMEM115, TMEM120A, TMEM164, TMEM191C, TMEM243, TMEM273, TMEM43, TMEM69, TMEM9B, TMPO, TNFAIP8, TNFRSF14, TNFRSF19, TNFRSF1A, TNFRSF4, TNFSF12, TNFSF13, TNFSF4, TNPO2, TNRC18, TOMM20, TOMM34, TOMM40, TOP1, TOP2A, TPGS1, TPGS2, TPM1, TPM3, TPM4, TPP1, TPRA1, TPRG1L, TPST2, TPT1, TPX2, TRAF3IP3, TRAP1, TRIB1, TRIM14, TRIM24, TRIM28, TRIP10, TRIP13, TROAP, TSC22D3, TSPAN17, TSR1, TST, TTC28, TTYH1, TTYH3, TUBA1A, TUBA1B, TUBA4A, TUBB, TUBB3, TXNDC17, TXNDC5, TYMS, TYRO3, TZMP1, UBA1, UBALD2, UBE2A, UBE2F, UBE2G1, UBE2L3, UBXN1, UHRF1, UMAD1, UNC50, UNC5B, UPF2, UQCC5, USF2, USP21, USP22, USP53, VAMP3, VAMP8, VANGL1, VARS1, VASH1, VAT1, VAV3, VMA21, VNN1, VNN2, VPS37B, VTI1B, VWA5A, VWF, WASHC2A, WASHC2C, WBP1L, WBP2, WDR1, WDR4, WDR45, WDR77, WDR81, WHR1, WIPI1, WWC3, XKR4, XPO5, XRCC5, XRCC6, YARS1, YBX3, YDJC, YIF1A, YIPF5, YPEL3, YPEL5, YWHAQ, ZDHHC7, ZFP28, ZFP36L1, ZFYVE1, ZFYVE21, ZMYND8, ZNF107, ZNF165, ZNF32, ZNF322, ZNF385A, ZNF43, ZNF433, ZNF527, ZNF544, ZNF587B, ZNF714, ZNF726, ZNF768, ZNF93, ZNHIT3, ZNRF1, ZSCAN21, ZSWIM7, ZWINT, ZYX
Column: BNEO_NEO-2026-001080R1-mmc2.xlsx-HNT34_GGTI298vs_VEH-SYMBOL

Genes (299): ABCA7, ABCE1, ABI3, ACP6, AHR, AHRR, AIF1, AKR1A1, ALDH1A1, ALPG, ANGPT1, ANGPT2, ANKAR, ANPEP, ANXA1, APBB1IP, APOL4, ARG2, ARHGDIB, ARL4A, ARMH1, ATP10A, AVP, B3GNT5, BHLHE40, BMF, BMI1, BTG2, BUB1, C10orf105, C1QBP, C3orf62, CALCRL, CALR, CAMK1, CAMTA1, CAPZB, CARD8, CAVIN2, CCNG1, CCR7, CCRL2, CD164, CD34, CD44, CD69, CD9, CDK2AP1, CEBPA, CFLAR, CHRNA5, CISD1, CLDND1, CLEC2A, CLEC2B, CLEC7A, CLEC9A, CLPX, CMSS1, CMTM3, CNKSR3, COBLL1, COL6A1, COTL1, COX18, CPA3, CPOX, CRACR2B, CRISP3, CTTN, CTTNBP2, CUL4A, CYB5B, CYCS, CYP1A1, DEDD, DOK2, DRAM1, DUSP4, DYNLT5, EAF2, ECSCR, EEIG1, ELOVL5, ENC1, EPHA1, ERG, ESAM, ETV6, EXOC3, F2R, FABP5, FAM107B, FAM20C, FAM216A, FAR2, FCGR2B, FGFBP2, FKBP4, FLI1, FUCA1, GAB3, GALNT2, GAPT, GARS1, GCSAML, GCSH, GFRA2, GJA1, GLRX, GNA15, GNAI1, GNB5, GNPDA1, GOLGA8N, GPR174, GTF2H2C, HCK, HNRNPDL, HSP90B1, HSPA4, HSPA5, HSPA9, HYPK, ID1, IFI6, IHH, IL10RA, IL18BP, IL2RG, IL32, IL6R, IL9R, INSIG1, IPO11, IRF2BPL, ISG15, ITGA6, JAM3, JAML, JMJD8, KCNAB2, KCNMA1, KIT, KLF6, KLF7, KLRG1, KRT7, LACC1, LACTB2, LAT2, LBR, LCP1, LHFPL2, LIMA1, LITAF, LPAR6, LPXN, LYAR, MACROH2A1, MANF, MB, MDFIC, MLKL, MME, MMP14, MMP2, MPZL2, MRPL12, MTHFD1L, MYB, NCF4, NECTIN1, NFATC1, NFIL3, NFKBIE, NFU1, NME1, NOL3, NOTCH1, NPIPA6, NPIPA9, NPR3, NRROS, NTS, NYNRIN, ODC1, OS9, P2RX4, P2RY8, PAPOLG, PCNT, PDCL3, PDE4B, PDE7A, PDIA3, PDIA4, PGRMC2, PIK3CA, PIK3CD, PIM2, PLAGL1, PLEK, PLXNA1, PMF1, PNP, POLR1C, PPIP5K2, PPP2R3C, PRDX1, PRMT2, PRMT7, PRSS2, PTDSS2, PXN, RAG2, RAMP1, RARG, RASGEF1B, RBPMS, RETREG3, RFTN1, RGS10, RGS18, RHOBTB3, RILP, RIPOR2, RNF144A, RNF19B, RTN2, RUVBL1, RUVBL2, S100A1, SAMD11, SAMSN1, SECTM1, SEPHS2, SERPINB1, SF3B6, SHMT1, SIRT2, SKA1, SLA, SLC25A12, SLC25A32, SLC29A1, SLC2A5, SLC35F2, SLC38A5, SLC7A5, SMAD6, SMG6, SNAI3, SNAPC2, SNED1, SNTB1, SOS1, SPRY1, ST8SIA4, STAP1, STARD4, STING1, STK10, STOM, STT3B, SUCNR1, SVIP, SYPL1, TAF9, TBC1D9B, TESMIN, TFPI, THBS1, TM4SF1, TMEM273, TMEM43, TNFRSF12A, TNFSF12, TNFSF4, TNFSF8, TOGARAM1, TPM4, TRAP1, TRIB2, TSC22D3, TSPAN13, TSPAN5, TUBA4A, UBE2F, UBL7, UNC5B, VAT1, VNN2, WDR77, XBP1, YARS1, ZDHHC7, ZMIZ1, ZYX
Column: BNEO_NEO-2026-001080R1-mmc2.xlsx-HNT34_GGTI2133vs_VEH-ensembl_gene_id

Genes (301): ABCA7, ABCE1, ABI3, ACP6, AHR, AHRR, AIF1, AKR1A1, ALDH1A1, ALPG, ANGPT1, ANGPT2, ANKAR, ANPEP, ANXA1, APBB1IP, APOL4, ARG2, ARHGDIB, ARL4A, ARMH1, ATP10A, AVP, B3GNT5, BHLHE40, BMF, BMI1, BTG2, BUB1, C10orf105, C1QBP, C3orf62, CALCRL, CALR, CAMK1, CAMTA1, CAPZB, CARD8, CAVIN2, CCNG1, CCR7, CCRL2, CD164, CD34, CD44, CD69, CD9, CDK2AP1, CEBPA, CFLAR, CHRNA5, CISD1, CLDND1, CLEC2A, CLEC2B, CLEC7A, CLEC9A, CLPX, CMSS1, CMTM3, CNKSR3, COBLL1, COL6A1, COTL1, COX18, CPA3, CPOX, CRACR2B, CRISP3, CTTN, CTTNBP2, CUL4A, CYB5B, CYCS, CYP1A1, DECR2, DEDD, DOK2, DRAM1, DUSP4, DYNLT5, EAF2, ECSCR, EEIG1, ELOVL5, ENC1, EPHA1, ERG, ESAM, ETV6, EXOC3, F2R, FABP5, FAM107B, FAM20C, FAM216A, FAR2, FCGR2B, FGFBP2, FKBP4, FLI1, FUCA1, GAB3, GALNT2, GAPT, GARS1, GCSAML, GCSH, GFRA2, GJA1, GLRX, GNA15, GNAI1, GNB5, GNPDA1, GOLGA8N, GPR174, GTF2H2C, HCK, HNRNPDL, HSP90B1, HSPA4, HSPA5, HSPA9, HYPK, ID1, IFI6, IHH, IL10RA, IL18BP, IL2RG, IL32, IL6R, IL9R, INSIG1, IPO11, IRF2BPL, ISG15, ITGA6, JAM3, JAML, JMJD8, KCNAB2, KCNMA1, KIT, KLF6, KLF7, KLRG1, KRT7, LACC1, LACTB2, LAT2, LBR, LCP1, LHFPL2, LIMA1, LITAF, LPAR6, LPXN, LYAR, MACROH2A1, MANF, MB, MDFIC, MLKL, MME, MMP14, MMP2, MPZL2, MRPL12, MTHFD1L, MYB, NCF4, NECTIN1, NFATC1, NFIL3, NFKBIE, NFU1, NME1, NOL3, NOTCH1, NPIPA6, NPIPA9, NPR3, NRROS, NTS, NYNRIN, ODC1, OS9, P2RX4, P2RY8, PAPOLG, PAXBP1, PCNT, PDCL3, PDE4B, PDE7A, PDIA3, PDIA4, PGRMC2, PIK3CA, PIK3CD, PIM2, PLAGL1, PLEK, PLXNA1, PMF1, PNP, POLR1C, PPIP5K2, PPP2R3C, PRDX1, PRMT2, PRMT7, PRSS2, PTDSS2, PXN, RAG2, RAMP1, RARG, RASGEF1B, RBPMS, RETREG3, RFTN1, RGS10, RGS18, RHOBTB3, RILP, RIPOR2, RNF144A, RNF19B, RTN2, RUVBL1, RUVBL2, S100A1, SAMD11, SAMSN1, SECTM1, SEPHS2, SERPINB1, SF3B6, SHMT1, SIRT2, SKA1, SLA, SLC25A12, SLC25A32, SLC29A1, SLC2A5, SLC35F2, SLC38A5, SLC7A5, SMAD6, SMG6, SNAI3, SNAPC2, SNED1, SNTB1, SOS1, SPRY1, ST8SIA4, STAP1, STARD4, STING1, STK10, STOM, STT3B, SUCNR1, SVIP, SYPL1, TAF9, TBC1D9B, TESMIN, TFPI, THBS1, TM4SF1, TMEM273, TMEM43, TNFRSF12A, TNFSF12, TNFSF4, TNFSF8, TOGARAM1, TPM4, TRAP1, TRIB2, TSC22D3, TSPAN13, TSPAN5, TUBA4A, UBE2F, UBL7, UNC5B, VAT1, VNN2, WDR77, XBP1, YARS1, ZDHHC7, ZMIZ1, ZYX
Column: BNEO_NEO-2026-001080R1-mmc2.xlsx-HNT34_GGTI2133vs_VEH-SYMBOL

Paper: PMC13676112 (part 2 of 4)
